Paper: PMC7525347
Source: Rummagene, which extracts columns of genes from supplementary tables. Genes are given as human symbols even where the study used another organism, and not in the table's order.

Column: main.pdf-11-Unnamed_0; main.pdf-12-Dependent_variable_PM2_5
Genes (6): C7 C4A C6 C5 C3 C2
